Paper: PMC8060082
Gene lists read by software from the paper's tables and supplementary files (Rummagene). Names were converted to human gene symbols, whatever the organism studied; row order is not kept.

Column: JHE2021-6654600.nxml--Code
Caption: KM for the aforementioned pharmaceutical companies (average values of each row in Table 8). **Table 15**  Required data of area chart of KMK1K2K3K4K5K6K7K8K9K10K11K12Average
Genes (7): KRT1, KRT10, KRT3, KRT4, KRT5, KRT7, KRT9
